Paper: PMC8248503
Source: Rummagene, which extracts columns of genes from supplementary tables. Genes are given as human symbols even where the study used another organism, and not in the table's order.

Column: Table_2.xlsx-Supplementary_Table_S2-Supplementary_Table_2_Detailed_characteristics_of_the_113_reference_Asian_LADC_patients_reference_cohort
Caption: were grouped as a reference cohort for further comparison with the discovery cohort ( **Supplementary Table 2**)  Click here for additional data file
Genes (71): ABCA4, AHR, ARHGEF18, ARL6, BBS2, CA4, CC2D2A, CD180, CDHR1, CFAP418, CLCC1, CLRN1, CNGA1, CNGB1, CRB1, DCUN1D1, DHDDS, DHX38, EYS, FSCN2, GUCA1B, HGSNAT, HK1, IDH3A, IFT140, IFT172, IFT43, IMPDH1, IMPG1, IMPG2, KIF3B, KIZ, MAK, MERTK, NEK2, NR2E3, NRL, OFD1, PCARE, PDCD2, PDE6A, PDE6B, PDE6G, PRCD, PROM1, PRPF3, PRPF31, PRPF4, PRPF6, PRPF8, RAX2, RDH12, REEP6, RGR, RHO, RP1, RP1L1, RP2, RP9, RPE65, RPGR, SAG, SEMA4A, SNRNP200, SPATA7, TOPORS, TTC8, TULP1, USH2A, VWA8, ZNF408

Column: Table_4.xlsx-Supplementary_Table_S4-Unnamed_1
Caption: mutation, transcription termination factor 1 (TTF1) mutation, and mesenchymal–epithelial transition factor (MET) amplification ( **Supplementary Table 4**)  Click here for additional data file
Genes (9): CDKN2A, DAXX, MET, MSH2, NRG1, PIK3C3, PMS1, ROS1, TTF1

Column: Table_3.xlsx-Supplementary_Table_S3-Unnamed_1
Caption: from low MPC tumors, and 38 matched non-MPC-dissected samples proceeded to subsequent analyses ( **Supplementary Table 3**)  Click here for additional data file
Genes (187): ABCB1, ADGRB3, AKT1, AKT3, ALK, AMER1, APC, AR, ARID1A, ARID1B, ARID2, ATM, ATR, ATRX, BAP1, BARD1, BLM, BRAF, BRCA1, BRCA2, BTK, CASP8, CCN6, CD274, CDC73, CDK12, CDK8, CDKN1B, CDKN2A, CDKN2C, CEP57, CHD4, CHD8, CHEK1, CREBBP, CTCF, CTNNB1, CUL3, CYLD, CYP2A13, CYP2A6, CYP2C19, CYP2D6, DAXX, DDR2, DENND1A, DICER1, DLL3, EGFR, EMSY, EPCAM, EPHA2, EPHA3, EPHA5, ERBB2, ERBB3, ERBB4, ERBIN, ERCC2, ERCC5, ETV1, ETV4, EXT1, FANCC, FANCD2, FANCI, FAT1, FBXW7, FGFR1, FGFR3, FGFR4, FH, FLT1, FLT4, GATA1, GATA3, GNA11, GNAQ, GNAS, GRM3, GRM8, HGF, HNF1A, IDH1, IFNGR1, IL7R, INPP4B, IRF2, JAK1, JAK3, JUN, KDR, KEAP1, KIT, KMT2A, KMT2B, KRAS, LHCGR, LRP1B, LYN, LZTR1, MAP2K1, MAP2K2, MAP2K4, MAP3K4, MAP4K3, MCL1, MDM4, MED12, MEN1, MET, MITF, MLH1, MLLT3, MPL, MSH2, MSH6, MTOR, NCOR1, NF1, NF2, NFE2L2, NKX2-1, NOTCH2, NRG1, NSD1, NTRK1, NTRK2, NTRK3, PAK3, PARP1, PARP2, PBRM1, PDGFRA, PDGFRB, PGR, PIK3C3, PIK3CA, PIK3R1, PIK3R2, PKHD1, PLK1, PMS1, POLD1, POLH, POT1, PPP2R1A, PRKCI, PRKDC, PRKN, PRSS1, PTCH1, PTK2, PTPN13, RAD50, RAD51C, RARA, RB1, RECQL4, RELN, RET, ROS1, RPTOR, SBDS, SDC4, SETBP1, SETD2, SLC3A2, SMAD2, SMAD4, SMARCA4, SMO, STAG2, STK11, SUFU, TET2, THADA, TP53, TPMT, TSC1, TSC2, TTF1, TUBB3, U2AF1, WAS, WRN, XPC

Column: Table_5.xlsx-Supplementary_Table_S5-Unnamed_1
Caption: then performed the same panel sequencing for the samples from the reference cohort ( **Supplementary Table 5**)  Click here for additional data file
Genes (210): ABCB1, ADGRB3, AKT3, ALK, AMER1, APC, AR, ARAF, ARID1A, ARID1B, ARID2, ASCL4, ATM, ATR, AURKA, AXIN2, AXL, BAP1, BARD1, BAX, BLM, BRAF, BRCA1, BRCA2, BRIP1, BTG2, BTK, CBL, CBLB, CCN6, CCND1, CDC73, CDK12, CDKN1A, CDKN1B, CDKN1C, CDKN2A, CHD4, CHEK1, CHEK2, CREBBP, CSF1R, CTCF, CTNNB1, CYP2A6, CYP2A7, CYP2B6, DAXX, DDR2, DENND1A, DICER1, DLL3, DNMT3A, DOT1L, DPYD, EGFR, EMSY, EP300, EPAS1, EPHA2, EPHA3, ERBB2, ERBB3, ERBB4, ERCC2, ERCC3, ERCC4, ERCC5, ESR1, ETV1, ETV4, EXT2, EZH2, FANCD2, FANCE, FANCI, FAT1, FBXW7, FGFR3, FGFR4, FH, FLT1, FLT4, GATA1, GATA3, GNA11, GNAQ, GNAS, GRIN2A, GRM3, GRM8, HDAC2, HDAC9, HGF, HNF1A, HRAS, IDH1, IGF1R, IL7R, INPP4B, IRF2, JAK3, JARID2, JUN, KDM5A, KEAP1, KIF1B, KIT, KMT2A, KMT2B, KMT2C, KRAS, LHCGR, LRP1B, LYN, LZTR1, MAP2K1, MAP3K1, MDM2, MED12, MET, MLH1, MLH3, MLLT3, MSH6, MTOR, MYCL, MYCN, NF1, NF2, NFE2L2, NKX2-1, NOTCH1, NPM1, NRG1, NSD1, NTRK1, NTRK2, NTRK3, PAK3, PALLD, PARP1, PAX5, PBRM1, PDCD1, PDE11A, PDGFRA, PGR, PIK3C3, PIK3CA, PKHD1, PLAG1, PMS1, POLE, POT1, PRDM1, PREX2, PRKACA, PRKDC, PRKN, PRSS1, PTCH1, PTEN, PTPN13, RAD50, RAD51B, RAD51C, RARA, RARG, RB1, RECQL4, RET, RHOA, RICTOR, RNF43, ROS1, RRM1, RUNX1, RUNX1T1, SDHA, SETBP1, SETD2, SGK1, SMAD2, SMAD4, SMARCA4, SMO, SOX1, SPOP, STAG2, STAT3, STK11, TEK, TGFBR2, THADA, TNFRSF11A, TNFSF11, TOP1, TOP2A, TP53, TSC1, TSC2, TUBB4B, UGT1A1, WAS, XPC, XRCC1, YAP1, ZNF217, ZNF703
